Paper: PMC3492249
Gene lists read by software from the paper's tables and supplementary files (Rummagene). Names were converted to human gene symbols, whatever the organism studied; row order is not kept.

Column: pone.0048877.s013.xls-Signatures_Gene_Symbol-AD09MSI
Caption: Signatures official Gene Symbols and overlapping. Signatures Gene Symbol : signatures in terms of Gene Symbol. For each signature, official Gene Symbols to which some of their original feature was translated are listed. Translation was performed using the Universal Protein Resource annotation database, the online repository of HUGO Gene Nomenclature Committee and the chip annotation files from the Affymetrix official web site. Signatures overlap: official Gene Symbols shared by four, three and two of the signatures used in this work. List of no shared Gene Symbols (Genes in 1 signatures) is also shown.(XLS)  Click here for additional data file
Genes (13): FOXM1, GTF3A, HTN1, KLF4, MAF, NPM1, PHB1, POLR3K, SMARCA4, TRIB3, TRIP13, VDR, ZBTB16

Column: pone.0048877.s013.xls-Signatures_Gene_Symbol-AJ08
Genes (36): ALG8, ATIC, CCNA2, CDC20, CDCA3, CDCA5, CDK1, CENPU, DKC1, GINS2, GMNN, GPN3, HJURP, IL17RB, ITGB3BP, KIF4A, MAD2L1, MCM3, MCM6, MRPL3, MYBL2, NEK2, NHP2, NME1, PAICS, PBK, PLK1, POLE2, PRRX1, RFC4, RPL35, RRM2, RUVBL1, SSX2IP, TTK, TYMS

Column: pone.0048877.s013.xls-Signatures_Gene_Symbol-AR05
Genes (27): AARS1, ARCN1, ARF1, ARF4, CALR, CLTA, CLTC, EPRS1, GDI2, HSPD1, IDH3G, KPNA2, KPNB1, MTMR1, NARS1, PPID, RAN, RANBP2, RHOA, SDCBP, SEC24D, SSR1, TARS1, TIMM23, TP53, VCP, VPS16

Column: pone.0048877.s013.xls-Signatures_Gene_Symbol-BD07
Genes (7): ATP6V0A1, BRI3, CHD2, ELK4, RPS5, ZFC3H1, ZNF148

Column: pone.0048877.s013.xls-Signatures_Gene_Symbol-BR05
Genes (28): ADPRH, ATG12, ATP6V0E1, ATP6V1G1, CFAP410, CKS1B, COA1, COPS4, CXCL8, DCTN3, DNAJB9, FOXO4, H2AZ1, HSPA13, LYN, MAN2A2, MED21, MMP12, MRPL24, PDCD10, PMEL, REST, SZT2, TRPV4, UBQLN4, UNC45A, WSCD1, ZFAND1

Column: pone.0048877.s013.xls-Signatures_Gene_Symbol-BR06
Genes (19): ADO, ASMTL, B4GALT3, BABAM2, CALR, CDC42SE1, IGFBP1, MORC4, NOP16, OSBPL2, RPL27A, RPL37A, RPL38, RPLP2, RPS11, SET, TRIM33, TTC13, TXN

Column: pone.0048877.s013.xls-Signatures_Gene_Symbol-BT04
Genes (212): ABCA5, ADD1, ADRA2A, AKR1C3, AMPD1, ATP5F1C, ATP5MC1, ATP6V0B, ATP6V1H, ATP7A, B2M, BCKDK, BICD2, C4BPA, CA3, CAMK2B, CCL11, CCNB1, CCNB2, CD1C, CD52, CDH17, CHCHD2, CKB, CKMT2, CKS2, CLEC4M, CNN3, CNTN1, COL6A2, COPB1, COPZ2, COQ8A, COX5B, COX6B1, COX7A2, COX7A2L, COX7C, COXFA4, CSGALNACT2, CSNK2A1, CTSS, CYCS, CYP19A1, DAD1, DCN, DDX59, DEK, DMWD, DSC2, DSG1, DUSP1, DVL1, DYNLT1, EEF1B2, EGF, ENO1, EPB41L4B, EPCAM, ERBB4, ERCC4, ESD, F5, FAM3A, FGA, FGB, FHL3, FXR2, GATA6, GFRA2, GJB2, GNG12, GPSM3, GRSF1, GTF2F1, GTF2H4, H4C3, HELZ, HIPK3, HLA-DQB1, HMGA2, HNRNPC, HOXA1, HPN, HSPA9, HSPD1, ICAM2, ID4, IDH1, IFI44L, IFNAR1, IFNGR2, IGF1R, IQGAP1, IRF2, KPNA1, KRT23, KYAT1, LAMA3, LAMB1, LRIG1, LRP1, LRPPRC, LTBP4, MAFG, MAP3K8, MDH1, MGP, MORF4L2, MYF6, MYH1, MYL1, MYOM1, NDUFA1, NDUFA6, NDUFA9, NDUFV1, NEK6, NGB, NME1, NME2, NOTCH2, NPM1, NTRK2, OAS1, OLA1, P4HA1, PAPPA, PCSK7, PDPK1, PFDN2, PHB1, PIK3CA, POTEI, PPIA, PRAME, PRPF40A, PRSS8, PSG11, PSG2, PSMC2, PTPRC, PTPRN2, RAPGEF1, RARB, RCAN1, RHEB, RNF181, RPA3, RPL15, RPL29, RPL31, RPL39, RPL5, RPL6, RPS14, RPS15A, RPS19, RPS21, RPS23, RPS27L, RPS28, RPS3A, RPS6, RPS7, RPS8, RRM2, RYR3, S100A12, SCO1, SFN, SKP1, SLC17A7, SLPI, SMAD1, SNRPB2, SORBS2, SP110, SRP19, SRP72, SRSF9, SSR2, STC1, SULT1E1, TAF12, TAL1, TBCB, TCF3, THOC5, THPO, TM4SF1, TM4SF5, TMEM14C, TNNC1, TP53, TP53BP2, TPM1, TUBA1B, TUBB, TXN, UBE2D3, UBE2T, UBE4A, UCHL3, UQCR11, VAV1, WASL, XRCC5, ZDHHC1, ZNF117, ZNF587, ZNF607

Column: pone.0048877.s013.xls-Signatures_Gene_Symbol-EC05
Genes (27): APOC1, ATF2, BIRC2, CCNF, CREBRF, DACT1, FBXO4, GSPT1, HCFC1, HEYL, IGSF3, INSIG2, IRAK3, LARS2, MRPL37, NRG2, POLE2, SEC62, SERINC1, SPP1, STX7, SUCO, THRAP3, TMX1, TNPO1, TNXB, ZNF683

Column: pone.0048877.s013.xls-Signatures_Gene_Symbol-HO09
Genes (30): ATP6V1C1, BMAL1, CA2, CD24, COL6A1, COL6A3, CTHRC1, DKK1, DSC2, GCHFR, HOXB8, ITPR1, LYN, MAP4K4, MARCKS, MID1, MITF, MSX1, PCGF2, PEG10, RPS6KA2, SAV1, SDCBP, SEMA3A, SERPINE1, SMARCA2, SYK, THBS1, UPP1, VDR

Column: pone.0048877.s013.xls-Signatures_Gene_Symbol-JG08
Genes (6): CAPG, EPM2A, KLF5, LAT, LILRB3, YWHAH

Column: pone.0048877.s013.xls-Signatures_Gene_Symbol-JS09
Genes (98): ADAMTS12, ADORA2B, ADTRP, AGPAT5, AKAP12, ALYREF, AMOTL1, ASPHD2, ASPN, ASS1, C1QBP, CASP1, CCL20, CCL28, CD79A, CLDN11, CLEC11A, CLIC4, CNOT7, COL10A1, COL5A1, COMP, CXCL13, CXCL8, CYP1B1, DACT1, DCBLD2, DUOX2, FBN1, FLT1, FN1, FNDC1, HIP1, HLA-C, HMCN1, IGFBP7, IGL, INHBA, IRF1, ITGB1, ITGB5, ITGBL1, JCHAIN, KBTBD11, KCNAB1, KCNE4, KLC1, KLF4, LEPR, LRATD1, LRRC17, LTBP3, MBNL2, ME2, MLLT11, MOB3B, MPDU1, MSR1, NAT1, NOTCH3, NPR3, NRARP, NRP2, NUAK1, OLFML2B, OLR1, PBK, PDGFC, PGCKA1, PIGR, POSTN, POU2AF1, PRELP, PRKAB2, PSMB10, PSMB8, PSMB9, PTK2B, RASSF8, SELENBP1, SPARC, SPP1, STON1, TGFB3, THBS2, TIE1, TIMP3, TMCC1, TNFRSF17, TRIM15, UACA, VAT1, VCAN, VKORC1, WWTR1, ZFHX3, ZNF117, ZNF532

Column: pone.0048877.s013.xls-Signatures_Gene_Symbol-KL10
Genes (31): CA9, CEACAM7, CLEC4D, COL11A1, COMP, DAZ4, DEFB1, HLA-DRA, HLA-DRB4, HOXB8, HTR4, IGF2, KRT17, MAPK12, MCOLN2, MMP11, MS4A12, NTM, NXPE4, PIGR, REEP1, SALL4, SELENBP1, SERPINB5, SLC26A3, SLC39A2, SPOCK1, STMN3, TCN1, TMEM236, TNFRSF11B

Column: pone.0048877.s013.xls-Signatures_Gene_Symbol-KN11
Genes (520): ABR, ACTN4, ADAM28, ADIPOR2, AGO2, ANGPTL6, ANKS4B, ANP32A, ANXA4, AOPEP, APBB2, APOE, APOL1, APOL2, APOL6, ARCN1, ARHGAP12, ARHGAP26, ARHGAP4, ARHGAP8, ARHGEF1, ARHGEF2, ARL17A, ARL17B, ARRB2, ARRDC3, ARSD, ARSL, ASPH, ATL2, ATP2B4, ATP2C2, ATP5MC1, ATP6V0A1, AXIN2, B3GNT3, B4GALT5, BBS4, BCL9L, BICD1, BIRC6, BLCAP, BMP2, BMPR1A, BTBD3, BUB3, C1orf21, CACFD1, CALM3, CAMK1D, CAPN12, CAPS, CCN2, CCND2, CCSER1, CD177, CD200, CD93, CDC42BPG, CDC42SE2, CDHR1, CDK11A, CDK11B, CDK12, CDS2, CEACAM5, CEACAM6, CEP120, CEP152, CFB, CFTR, CHAF1A, CHD2, CHD3, CHID1, CLCF1, CLCN2, CLDN2, CLPTM1L, COL12A1, COMMD10, CORO1C, CPEB2, CPNE7, CREBL2, CSNK1A1, CTBP2, CTSD, CUL9, CXCL9, CYFIP2, CYP1B1, CYP3A5, DBT, DCLRE1C, DDX17, DDX27, DDX39B, DECR1, DEDD, DELE1, DESI1, DGAT1, DHRS11, DHX34, DLG3, DLG5, DNAH2, DNAJC10, DNAJC16, DOK3, DOT1L, DSP, DUOXA2, DYNC1H1, ECE1, EEA1, EEF2K, EFNA3, EFR3A, EGFR, EHBP1L1, EIF2S2, EIF3K, EIF4G3, ELOA, ELOVL5, EME2, EML2, EPHB4, ERF, ETNK1, EVPL, EWSR1, FA2H, FAM184B, FAM222B, FANCD2, FAT1, FBXO45, FCGBP, FGFBP1, FKBP10, FKBP8, FLCN, FLNB, FLT1, FNDC3B, FNIP1, FOXO3, FOXP4, FOXRED2, FRAT2, FRYL, FZR1, G3BP2, GABARAP, GALNT4, GALNT5, GBP1, GCC2, GFPT1, GGCX, GLB1, GLUL, GMDS, GNL1, GOLGA2, GOSR1, GPRC5A, GPT2, GRB7, GREM1, GRHL2, GRIN2D, GSTO2, GTF2F1, GTSE1, GUF1, H2AC14, H2AC19, H4C11, H4C12, HCN3, HELZ, HIF1A, HIP1R, HMGB1, HMGB3, HNRNPL, HOXB3, HOXB8, HSCB, HSPD1, ICAM1, ID2, IFIT3, IGF1, IGF2, IGF2R, IGFBP2, IGLL5, IL17RC, IL32, INO80, INPP4B, INSR, IQSEC1, IREB2, IRF6, ITGA6, ITPRID2, JUN, KANK1, KCNE3, KCNK1, KDELR3, KIAA0319L, KIAA1217, KIF21A, KIF24, KIFC2, KLF6, KLRC1, KLRC2, KRT17, KRT18, LARP1, LARP4B, LCN12, LCP1, LILRB2, LIMK2, LMNTD2, LMTK2, LRCH1, LRRC1, LRRC37A, LRRC37A2, LRRC37B, LRRC59, LRRFIP2, LYPLA1, MACC1, MACF1, MACROD1, MAPK1IP1L, MAST2, MAVS, MCUR1, MED1, MED12, MED28, MEF2A, MEX3A, MICA, MLPH, MMP1, MMP25, MORC3, MRPL23, MRPL52, MRPS10, MSX1, MTA2, MTRES1, MUC2, MUC3A, MUC6, MYO10, MYO1E, NAA50, NBN, NCAPD2, NCOR1, NDRG2, NDUFA13, NDUFAF6, NET1, NFIX, NHLRC3, NMD3, NOL8, NOTCH2, NPIPB15, NPIPB3, NR3C2, NR6A1, NRN1, NSD2, NSD3, NSRP1, NT5E, NUMB, NUP50, OAF, ODR4, OGA, OLFM4, OS9, OSBP, OXSR1, P2RY2, P4HB, PABPN1, PAG1, PARP14, PARP6, PCLO, PDPN, PEA15, PER1, PEX5, PHF21A, PHF3, PHLDA1, PICK1, PIGR, PKM, PLBD2, PLEKHG3, PLK4, PLXNA3, PLXNB2, PML, PNMA2, POLR2A, POLR2F, POLR3A, POSTN, PPARA, PPDPF, PPFIBP1, PPIF, PPP1R14C, PPP1R21, PPP2R2D, PPP3CA, PPP6R2, PRKAR2A, PRKDC, PRPF40A, PRPF8, PTBP3, PTK2, PTP4A1, PVR, QPRT, RAB11A, RABGAP1, RABIF, RALBP1, RAPH1, RASA1, RBBP4, RBM19, RBM47, RBM4B, RCL1, RERE, RGPD3, RGPD4, RGPD5, RHBDD1, RHOJ, RHOQ, RHOV, RMND5A, RNF123, RNF145, RNF213, RNF39, RNF43, RNF44, ROBO1, RSRC1, RTEL1, RUNX1, SACK1G, SAMD4B, SATB2, SCD, SCRN2, SDC4, SELENOP, SERPINE1, SESN2, SETMAR, SH3D19, SH3GLB1, SIGMAR1, SIK3, SINHCAF, SIPA1L3, SIRAL1, SLA, SLC11A2, SLC20A2, SLC26A6, SLC2A14, SLC2A3, SLC30A7, SLC35G4, SLC37A1, SLC39A14, SLC39A7, SLC6A6, SLCO4A1, SLK, SMARCA4, SMARCC1, SMARCD1, SMC4, SMC5, SMTN, SMURF1, SMURF2, SNAPC3, SND1, SNRPN, SNTB2, SNURF, SOD2, SORD, SP100, SPDYE2, SRGAP1, SSR1, SSR3, ST7L, STAT1, SULT1C2, SULT2B1, SVIL, SZT2, TAF15, TAOK2, TAPBP, TAX1BP1, TBK1, TBL1XR1, TCEAL4, TCF7L2, TCOF1, TEAD3, TEX10, TFAM, TFRC, THBD, THRA, TIA1, TICAM2, TICRR, TIMM22, TJP2, TLCD2, TLE5, TMED7, TMED7-TICAM2, TMEM184A, TMEM53, TMEM87A, TMEM97, TMPRSS4, TNFAIP8, TNFRSF10A, TNFRSF6B, TNIK, TNPO1, TNPO3, TNS1, TOM1L2, TPBG, TRABD2A, TRAPPC11, TRAPPC6A, TRIM2, TRIM31, TRIM5, TRIO, TRPS1, TSKU, TSPAN1, TSR2, TTC39B, TTYH3, TYRO3, UBTD1, UHRF1, USP12, USP32, VDR, VEGFA, VPS26B, VPS53, WBP11, WDR45, WSB1, WWC2, XPC, YIPF2, YJEFN3, YLPM1, YPEL5, ZC3HAV1, ZFAND3, ZHX2, ZMYND8, ZNF175, ZNF418, ZNF592, ZNF609, ZNF655, ZNF69, ZNF75A, ZNF770, ZNF814, ZNF875, ZNRF3, ZXDC

Column: pone.0048877.s013.xls-Signatures_Gene_Symbol-LC09
Genes (47): ACAA1, AP3D1, CCNT1, CDC42BPA, CEP170B, CHCHD10, CLMN, CPNE3, DTX2, EIF5A2, ELF1, ETHE1, FKBP1B, FLNB, GCLM, GIPC1, GPT, GUCY1B1, HOXD9, IL12A, ITPK1, KMT2A, KRI1, KTN1, MBTPS2, MGLL, MLN, MOSPD2, MTF1, MUC5B, MYO1A, PAK1, PDGFC, PIP4P2, PLK4, PPP1R10, PRAC1, RASSF7, RBM25, SAFB2, SCNN1B, SLC1A3, SLC39A6, SMC1A, SNAPC2, VILL, WASF2

Column: pone.0048877.s013.xls-Signatures_Gene_Symbol-LN07G
Genes (13): CA2, CXCL10, CXCL11, CXCL9, DLGAP5, FAS, GZMB, MAD2L1, PBK, PSAT1, SLC4A4, TLK1, TNFRSF11A

Column: pone.0048877.s013.xls-Signatures_Gene_Symbol-LN07NZ
Genes (20): ABCC9, ATP2B4, COX10, EIF3D, G3BP2, GNAS, GTF3C5, HMMR, PBK, PPP2R2A, PSMC1, PSMD9, RBMS1, RNASE2, SACM1L, SCOC, SOAT1, UBE2L3, ZBTB20, ZNF410

Column: pone.0048877.s013.xls-Signatures_Gene_Symbol-MT10
Genes (9): AURKA, CCL18, CDKN2A, DNALI1, FOXA1, MYB, NXF1, RERG, TBC1D9

Column: pone.0048877.s013.xls-Signatures_Gene_Symbol-OC10
Genes (7): BGN, FAP, GADD45B, INHBA, MKI67, MYBL2, MYC

Column: pone.0048877.s013.xls-Signatures_Gene_Symbol-PG10
Genes (8): ARNT, IGF1, MMP2, MXI1, RUNX1T1, SRC, SYK, TRAF4

Column: pone.0048877.s013.xls-Signatures_Gene_Symbol-PL10
Genes (7): CDC45, CDC6, CDT1, GINS4, MCM2, MCM7, POLQ

Column: pone.0048877.s013.xls-Signatures_Gene_Symbol-SL10
Genes (17): CTSC, CYFIP2, EDEM1, HSD3B1, IL2RA, IL2RB, LAMA3, LIF, MCTP1, PIM3, PLIN3, PPARA, PYROXD1, SLC6A11, THNSL2, ZBED4, ZNF697

Column: pone.0048877.s013.xls-Signatures_Gene_Symbol-SC09
Genes (6): ANXA1, FOXP3, HLA-DRA, IL17A, IL23A, SRGN

Column: pone.0048877.s013.xls-Signatures_Gene_Symbol-SM09
Genes (34): ACKR3, ACTB, ACYP2, AK1, CIRBP, CRABP1, CSN3, DCTD, DENND2A, EGR1, HES1, HPSE, HS3ST5, MGP, MMP13, MYOT, NMNAT3, NQO1, PDLIM5, PRTN3, PWWP3B, RALGAPA2, S100A3, SAYSD1, SLC25A30, SPDYA, SPRY4, STOX2, SYT17, TACC2, TEX11, TMEM14A, VDR, WHRN

Column: pone.0048877.s013.xls-Signatures_Gene_Symbol-ST09
Genes (111): ABCG2, ABTB2, ADAM19, AGGF1, ANKRD40, ANPEP, AR, ARL1, ARL6IP4, ARMC9, ASCL3, ASIC4, ASNS, ATN1, AVEN, AXL, B4GALNT1, BACH2, BAX, BIN1, BIRC5, BTG2, C12orf43, C1QB, CASP10, CCL16, CCN4, CDC14A, CDK20, CHRDL1, CHRNA4, CLDN16, CNIH4, CNKSR1, CNPY3, COMP, CORO2B, COX7C, CPNE1, CRISPLD2, CTSL, CYLC1, CYP2E1, DAAM2, DDN, DDX50, DDX6, DECR2, DEDD, DIP2A, DLK1, DTX4, EEF1G, EFHD2, FGL1, GPR75, GTPBP2, HOXC4, HSPA14, IVL, KCNQ4, KLF2, MADCAM1, MOB3B, MRPL16, MRPS11, MS4A1, MS4A12, MS4A6A, NELFA, NF1, NIP7, NLK, NOLC1, NOS1, NT5E, PAPSS2, PCNT, PECR, PEX13, PGCKA1, PGM1, PHB2, PLA2G2E, PODNL1, REEP2, RIOX2, RLIG1, RPS27L, SCHIP1, SCN10A, SCUBE2, SH2B1, SLC24A1, SLC25A10, SLC39A7, SMARCD3, SPC25, SUPT4H1, TACC3, TFG, THBD, TMBIM1, TPPP, TXNIP, UBE2E3, URI1, WIPF1, ZNF230, ZSCAN32, ZSWIM8

Column: pone.0048877.s013.xls-Signatures_Gene_Symbol-VL10
Genes (123): ABHD2, AKAP12, ALCAM, ALG14, ANXA1, ANXA2, APIP, APOE, ARHGEF10L, ARHGEF40, ARLN, ATPSCKMT, BGN, BHLHE40, BID, BNIP3L, CCDC6, CCN1, CCN2, CD55, CD59, CEBPB, CISD3, COL5A2, COXFA4, CPT2, CTSB, CXCL16, DCAF7, DCBLD2, DDIT4, DNAJA3, DNAJC11, DUSP10, DUSP5, DUSP6, DYNC1H1, EARS2, EBNA1BP2, ERRFI1, FHL2, FN1, FOLR1, GADD45B, GEM, GEMIN6, GPNMB, GPR15LG, HIF1AN, HR, HTRA1, IFI30, IGFBP3, IRS2, KCNK1, KDSR, KLF6, KLHL8, LAMTOR4, LDLR, LSM5, MAFF, MCCC2, MORC4, MTPAP, MYO1E, NADK, NAPEPLD, NDRG1, NDUFB7, NNMT, NOTCH1, P4HA1, PAFAH1B2, PAM, PAPSS1, PARK7, PHLDA1, PI4K2A, PIM1, PLAUR, PLCB4, PLK2, PLOD1, PODXL, PPP3CA, PRADC1, PRDX5, PRKAR2A, PXDN, R3HCC1, RAB31, RBM15B, RIPK2, SAT1, SEC23IP, SFRP2, SLC35D1, SMARCE1, SPARC, SPP1, STX7, TCHP, THBS2, TIMP1, TM4SF1, TMBIM4, TMEM258, TNFRSF21, TPBG, TRIB2, TRIM25, TRIR, TTC39A, UBE2H, VCAN, VCL, VEGFA, VIM, WWTR1, ZC3HC1, ZFAND5, ZMPSTE24

Column: pone.0048877.s013.xls-Signatures_Gene_Symbol-WN10
Genes (23): ACOT4, DDOST, FAT1, FGF2, INPPL1, INSM1, IRF5, MAP2K2, MCF2, MCM2, PBX2, PDGFRA, PLSCR1, RAD50, RAD52, RPUSD2, S100P, SEH1L, SLC25A5, SMARCD2, SSBP1, TOMM70, TXNRD1

Column: pone.0048877.s013.xls-Signatures_Gene_Symbol-WG04
Genes (37): ADAMTS12, ADGRE3, AGXT, APOC1, CAPG, CATSPERZ, CDH17, CHD2, EPM2A, GAGE1, GAGE12C, GAGE12D, GAGE12E, GAGE12F, GAGE12G, GAGE12H, GAGE12I, GAGE12J, GAGE2A, GAGE2C, GAGE2D, GAGE2E, GAGE4, GAGE5, GAGE6, GAGE7, GAGE8, GPATCH3, KLF5, LAT, LDLRAP1, LILRB3, NUFIP1, PADI4, RCC1, SPNS1, YWHAH

Column: pone.0048877.s013.xls-Signatures_Gene_Symbol-WT09
Genes (16): ARHGAP4, ATF7IP2, COPS7B, CXCL6, DDX3Y, EDAR, GSTM3, HIPK1, INPP4B, ITGA2, LTB4R, NR1D2, NR5A2, SAMHD1, TRAF4, ZFY

Column: pone.0048877.s013.xls-Signatures_Gene_Symbol-WT10
Genes (8): CD74, EREG, GZMA, HLA-DRA, KHDRBS3, LCK, NAPB, PTGS2

Column: pone.0048877.s013.xls-Signatures_Gene_Symbol-YM06
Genes (77): ACTB, APOBEC3F, ARPP19, ATP1A1, ATP1B4, ATP5F1B, ATP5F1C, ATP5MJ, ATP6AP1, BPNT1, CASP3, CCND1, CD2AP, CD74, CEP19, CFL1, CNDP2, CNNM4, COG5, COPG1, COX5A, COX6B2, CYP51A1, DBF4B, DCC, DOP1B, FADD, FAU, FN1, GDI2, GK, HLA-A, HLA-B, HLA-C, HLA-DRB1, HLA-F, HMGN2, IFNLR1, IKBKG, IL12RB1, ITLN1, MAD2L1BP, MEA1, MUC4, NUP155, OPHN1, PDCL, PERP, PHB1, PLAT, PLEKHB2, PLOD1, PPARG, PTP4A2, R3HDML, RPL10, RPL17, RPL9, SCAMP1, SLC25A3, SLC60A2, SLC75A1, SMAD6, SPEN, SPOP, SRSF10, TAGLN2, TCF12, TMSB4X, TNFRSF1A, TRIM26, UBE2G2, UBXN4, UQCRC1, UQCRC2, VASP, YWHAB

Column: pone.0048877.s013.xls-Signatures_overlap-Genes_in_3_signatures
Genes (10): CHD2, COMP, FN1, HLA-DRA, HOXB8, HSPD1, KLF4, PHB1, PIGR, SPP1

Column: pone.0048877.s013.xls-Signatures_overlap-Genes_in_2_signatures
Genes (102): ACTB, ADAMTS12, AKAP12, ANXA1, APOC1, APOE, ARCN1, ARHGAP4, ATP2B4, ATP5F1C, ATP5MC1, ATP6V0A1, BGN, CA2, CALR, CAPG, CCN2, CD74, CDH17, COX7C, COXFA4, CXCL8, CXCL9, CYFIP2, CYP1B1, DACT1, DCBLD2, DEDD, DSC2, DYNC1H1, EPM2A, FAT1, FLNB, FLT1, G3BP2, GADD45B, GDI2, GTF2F1, HELZ, HLA-C, IGF1, IGF2, INHBA, INPP4B, KCNK1, KLF5, KLF6, KRT17, LAMA3, LAT, LILRB3, LYN, MAD2L1, MCM2, MGP, MOB3B, MORC4, MS4A12, MSX1, MYBL2, MYO1E, NME1, NOTCH2, NPM1, NT5E, P4HA1, PDGFC, PGCKA1, PHLDA1, PLK4, PLOD1, POLE2, POSTN, PPARA, PPP3CA, PRKAR2A, PRPF40A, RPS27L, RRM2, SDCBP, SELENBP1, SERPINE1, SLC39A7, SMARCA4, SPARC, SSR1, STX7, SYK, SZT2, THBD, THBS2, TM4SF1, TNPO1, TP53, TPBG, TRAF4, TXN, VCAN, VEGFA, WWTR1, YWHAH, ZNF117

Column: pone.0048877.s013.xls-Signatures_overlap-Genes_in_1_signatures
Genes (1378): AARS1, ABCA5, ABCC9, ABCG2, ABHD2, ABR, ABTB2, ACAA1, ACKR3, ACOT4, ACTN4, ACYP2, ADAM19, ADAM28, ADD1, ADGRE3, ADIPOR2, ADO, ADORA2B, ADPRH, ADRA2A, ADTRP, AGGF1, AGO2, AGPAT5, AGXT, AK1, AKR1C3, ALCAM, ALG14, ALG8, ALYREF, AMOTL1, AMPD1, ANGPTL6, ANKRD40, ANKS4B, ANP32A, ANPEP, ANXA2, ANXA4, AOPEP, AP3D1, APBB2, APIP, APOBEC3F, APOL1, APOL2, APOL6, AR, ARF1, ARF4, ARHGAP12, ARHGAP26, ARHGAP8, ARHGEF1, ARHGEF10L, ARHGEF2, ARHGEF40, ARL1, ARL17A, ARL17B, ARL6IP4, ARLN, ARMC9, ARNT, ARPP19, ARRB2, ARRDC3, ARSD, ARSL, ASCL3, ASIC4, ASMTL, ASNS, ASPH, ASPHD2, ASPN, ASS1, ATF2, ATF7IP2, ATG12, ATIC, ATL2, ATN1, ATP1A1, ATP1B4, ATP2C2, ATP5F1B, ATP5MJ, ATP6AP1, ATP6V0B, ATP6V0E1, ATP6V1C1, ATP6V1G1, ATP6V1H, ATP7A, ATPSCKMT, AURKA, AVEN, AXIN2, AXL, B2M, B3GNT3, B4GALNT1, B4GALT3, B4GALT5, BABAM2, BACH2, BAX, BBS4, BCKDK, BCL9L, BHLHE40, BICD1, BICD2, BID, BIN1, BIRC2, BIRC5, BIRC6, BLCAP, BMAL1, BMP2, BMPR1A, BNIP3L, BPNT1, BRI3, BTBD3, BTG2, BUB3, C12orf43, C1QB, C1QBP, C1orf21, C4BPA, CA3, CA9, CACFD1, CALM3, CAMK1D, CAMK2B, CAPN12, CAPS, CASP1, CASP10, CASP3, CATSPERZ, CCDC6, CCL11, CCL16, CCL18, CCL20, CCL28, CCN1, CCN4, CCNA2, CCNB1, CCNB2, CCND1, CCND2, CCNF, CCNT1, CCSER1, CD177, CD1C, CD200, CD24, CD2AP, CD52, CD55, CD59, CD79A, CD93, CDC14A, CDC20, CDC42BPA, CDC42BPG, CDC42SE1, CDC42SE2, CDC45, CDC6, CDCA3, CDCA5, CDHR1, CDK1, CDK11A, CDK11B, CDK12, CDK20, CDKN2A, CDS2, CDT1, CEACAM5, CEACAM6, CEACAM7, CEBPB, CENPU, CEP120, CEP152, CEP170B, CEP19, CFAP410, CFB, CFL1, CFTR, CHAF1A, CHCHD10, CHCHD2, CHD3, CHID1, CHRDL1, CHRNA4, CIRBP, CISD3, CKB, CKMT2, CKS1B, CKS2, CLCF1, CLCN2, CLDN11, CLDN16, CLDN2, CLEC11A, CLEC4D, CLEC4M, CLIC4, CLMN, CLPTM1L, CLTA, CLTC, CNDP2, CNIH4, CNKSR1, CNN3, CNNM4, CNOT7, CNPY3, CNTN1, COA1, COG5, COL10A1, COL11A1, COL12A1, COL5A1, COL5A2, COL6A1, COL6A2, COL6A3, COMMD10, COPB1, COPG1, COPS4, COPS7B, COPZ2, COQ8A, CORO1C, CORO2B, COX10, COX5A, COX5B, COX6B1, COX6B2, COX7A2, COX7A2L, CPEB2, CPNE1, CPNE3, CPNE7, CPT2, CRABP1, CREBL2, CREBRF, CRISPLD2, CSGALNACT2, CSN3, CSNK1A1, CSNK2A1, CTBP2, CTHRC1, CTSB, CTSC, CTSD, CTSL, CTSS, CUL9, CXCL10, CXCL11, CXCL13, CXCL16, CXCL6, CYCS, CYLC1, CYP19A1, CYP2E1, CYP3A5, CYP51A1, DAAM2, DAD1, DAZ4, DBF4B, DBT, DCAF7, DCC, DCLRE1C, DCN, DCTD, DCTN3, DDIT4, DDN, DDOST, DDX17, DDX27, DDX39B, DDX3Y, DDX50, DDX59, DDX6, DECR1, DECR2, DEFB1, DEK, DELE1, DENND2A, DESI1, DGAT1, DHRS11, DHX34, DIP2A, DKC1, DKK1, DLG3, DLG5, DLGAP5, DLK1, DMWD, DNAH2, DNAJA3, DNAJB9, DNAJC10, DNAJC11, DNAJC16, DNALI1, DOK3, DOP1B, DOT1L, DSG1, DSP, DTX2, DTX4, DUOX2, DUOXA2, DUSP1, DUSP10, DUSP5, DUSP6, DVL1, DYNLT1, EARS2, EBNA1BP2, ECE1, EDAR, EDEM1, EEA1, EEF1B2, EEF1G, EEF2K, EFHD2, EFNA3, EFR3A, EGF, EGFR, EGR1, EHBP1L1, EIF2S2, EIF3D, EIF3K, EIF4G3, EIF5A2, ELF1, ELK4, ELOA, ELOVL5, EME2, EML2, ENO1, EPB41L4B, EPCAM, EPHB4, EPRS1, ERBB4, ERCC4, EREG, ERF, ERRFI1, ESD, ETHE1, ETNK1, EVPL, EWSR1, F5, FA2H, FADD, FAM184B, FAM222B, FAM3A, FANCD2, FAP, FAS, FAU, FBN1, FBXO4, FBXO45, FCGBP, FGA, FGB, FGF2, FGFBP1, FGL1, FHL2, FHL3, FKBP10, FKBP1B, FKBP8, FLCN, FNDC1, FNDC3B, FNIP1, FOLR1, FOXA1, FOXM1, FOXO3, FOXO4, FOXP3, FOXP4, FOXRED2, FRAT2, FRYL, FXR2, FZR1, GABARAP, GAGE1, GAGE12C, GAGE12D, GAGE12E, GAGE12F, GAGE12G, GAGE12H, GAGE12I, GAGE12J, GAGE2A, GAGE2C, GAGE2D, GAGE2E, GAGE4, GAGE5, GAGE6, GAGE7, GAGE8, GALNT4, GALNT5, GATA6, GBP1, GCC2, GCHFR, GCLM, GEM, GEMIN6, GFPT1, GFRA2, GGCX, GINS2, GINS4, GIPC1, GJB2, GK, GLB1, GLUL, GMDS, GMNN, GNAS, GNG12, GNL1, GOLGA2, GOSR1, GPATCH3, GPN3, GPNMB, GPR15LG, GPR75, GPRC5A, GPSM3, GPT, GPT2, GRB7, GREM1, GRHL2, GRIN2D, GRSF1, GSPT1, GSTM3, GSTO2, GTF2H4, GTF3A, GTF3C5, GTPBP2, GTSE1, GUCY1B1, GUF1, GZMA, GZMB, H2AC14, H2AC19, H2AZ1, H4C11, H4C12, H4C3, HCFC1, HCN3, HES1, HEYL, HIF1A, HIF1AN, HIP1, HIP1R, HIPK1, HIPK3, HJURP, HLA-A, HLA-B, HLA-DQB1, HLA-DRB1, HLA-DRB4, HLA-F, HMCN1, HMGA2, HMGB1, HMGB3, HMGN2, HMMR, HNRNPC, HNRNPL, HOXA1, HOXB3, HOXC4, HOXD9, HPN, HPSE, HR, HS3ST5, HSCB, HSD3B1, HSPA13, HSPA14, HSPA9, HTN1, HTR4, HTRA1, ICAM1, ICAM2, ID2, ID4, IDH1, IDH3G, IFI30, IFI44L, IFIT3, IFNAR1, IFNGR2, IFNLR1, IGF1R, IGF2R, IGFBP1, IGFBP2, IGFBP3, IGFBP7, IGL, IGLL5, IGSF3, IKBKG, IL12A, IL12RB1, IL17A, IL17RB, IL17RC, IL23A, IL2RA, IL2RB, IL32, INO80, INPPL1, INSIG2, INSM1, INSR, IQGAP1, IQSEC1, IRAK3, IREB2, IRF1, IRF2, IRF5, IRF6, IRS2, ITGA2, ITGA6, ITGB1, ITGB3BP, ITGB5, ITGBL1, ITLN1, ITPK1, ITPR1, ITPRID2, IVL, JCHAIN, JUN, KANK1, KBTBD11, KCNAB1, KCNE3, KCNE4, KCNQ4, KDELR3, KDSR, KHDRBS3, KIAA0319L, KIAA1217, KIF21A, KIF24, KIF4A, KIFC2, KLC1, KLF2, KLHL8, KLRC1, KLRC2, KMT2A, KPNA1, KPNA2, KPNB1, KRI1, KRT18, KRT23, KTN1, KYAT1, LAMB1, LAMTOR4, LARP1, LARP4B, LARS2, LCK, LCN12, LCP1, LDLR, LDLRAP1, LEPR, LIF, LILRB2, LIMK2, LMNTD2, LMTK2, LRATD1, LRCH1, LRIG1, LRP1, LRPPRC, LRRC1, LRRC17, LRRC37A, LRRC37A2, LRRC37B, LRRC59, LRRFIP2, LSM5, LTB4R, LTBP3, LTBP4, LYPLA1, MACC1, MACF1, MACROD1, MAD2L1BP, MADCAM1, MAF, MAFF, MAFG, MAN2A2, MAP2K2, MAP3K8, MAP4K4, MAPK12, MAPK1IP1L, MARCKS, MAST2, MAVS, MBNL2, MBTPS2, MCCC2, MCF2, MCM3, MCM6, MCM7, MCOLN2, MCTP1, MCUR1, MDH1, ME2, MEA1, MED1, MED12, MED21, MED28, MEF2A, MEX3A, MGLL, MICA, MID1, MITF, MKI67, MLLT11, MLN, MLPH, MMP1, MMP11, MMP12, MMP13, MMP2, MMP25, MORC3, MORF4L2, MOSPD2, MPDU1, MRPL16, MRPL23, MRPL24, MRPL3, MRPL37, MRPL52, MRPS10, MRPS11, MS4A1, MS4A6A, MSR1, MTA2, MTF1, MTMR1, MTPAP, MTRES1, MUC2, MUC3A, MUC4, MUC5B, MUC6, MXI1, MYB, MYC, MYF6, MYH1, MYL1, MYO10, MYO1A, MYOM1, MYOT, NAA50, NADK, NAPB, NAPEPLD, NARS1, NAT1, NBN, NCAPD2, NCOR1, NDRG1, NDRG2, NDUFA1, NDUFA13, NDUFA6, NDUFA9, NDUFAF6, NDUFB7, NDUFV1, NEK2, NEK6, NELFA, NET1, NF1, NFIX, NGB, NHLRC3, NHP2, NIP7, NLK, NMD3, NME2, NMNAT3, NNMT, NOL8, NOLC1, NOP16, NOS1, NOTCH1, NOTCH3, NPIPB15, NPIPB3, NPR3, NQO1, NR1D2, NR3C2, NR5A2, NR6A1, NRARP, NRG2, NRN1, NRP2, NSD2, NSD3, NSRP1, NTM, NTRK2, NUAK1, NUFIP1, NUMB, NUP155, NUP50, NXF1, NXPE4, OAF, OAS1, ODR4, OGA, OLA1, OLFM4, OLFML2B, OLR1, OPHN1, OS9, OSBP, OSBPL2, OXSR1, P2RY2, P4HB, PABPN1, PADI4, PAFAH1B2, PAG1, PAICS, PAK1, PAM, PAPPA, PAPSS1, PAPSS2, PARK7, PARP14, PARP6, PBX2, PCGF2, PCLO, PCNT, PCSK7, PDCD10, PDCL, PDGFRA, PDLIM5, PDPK1, PDPN, PEA15, PECR, PEG10, PER1, PERP, PEX13, PEX5, PFDN2, PGM1, PHB2, PHF21A, PHF3, PI4K2A, PICK1, PIK3CA, PIM1, PIM3, PIP4P2, PKM, PLA2G2E, PLAT, PLAUR, PLBD2, PLCB4, PLEKHB2, PLEKHG3, PLIN3, PLK1, PLK2, PLSCR1, PLXNA3, PLXNB2, PMEL, PML, PNMA2, PODNL1, PODXL, POLQ, POLR2A, POLR2F, POLR3A, POLR3K, POTEI, POU2AF1, PPARG, PPDPF, PPFIBP1, PPIA, PPID, PPIF, PPP1R10, PPP1R14C, PPP1R21, PPP2R2A, PPP2R2D, PPP6R2, PRAC1, PRADC1, PRAME, PRDX5, PRELP, PRKAB2, PRKDC, PRPF8, PRRX1, PRSS8, PRTN3, PSAT1, PSG11, PSG2, PSMB10, PSMB8, PSMB9, PSMC1, PSMC2, PSMD9, PTBP3, PTGS2, PTK2, PTK2B, PTP4A1, PTP4A2, PTPRC, PTPRN2, PVR, PWWP3B, PXDN, PYROXD1, QPRT, R3HCC1, R3HDML, RAB11A, RAB31, RABGAP1, RABIF, RAD50, RAD52, RALBP1, RALGAPA2, RAN, RANBP2, RAPGEF1, RAPH1, RARB, RASA1, RASSF7, RASSF8, RBBP4, RBM15B, RBM19, RBM25, RBM47, RBM4B, RBMS1, RCAN1, RCC1, RCL1, REEP1, REEP2, RERE, RERG, REST, RFC4, RGPD3, RGPD4, RGPD5, RHBDD1, RHEB, RHOA, RHOJ, RHOQ, RHOV, RIOX2, RIPK2, RLIG1, RMND5A, RNASE2, RNF123, RNF145, RNF181, RNF213, RNF39, RNF43, RNF44, ROBO1, RPA3, RPL10, RPL15, RPL17, RPL27A, RPL29, RPL31, RPL35, RPL37A, RPL38, RPL39, RPL5, RPL6, RPL9, RPLP2, RPS11, RPS14, RPS15A, RPS19, RPS21, RPS23, RPS28, RPS3A, RPS5, RPS6, RPS6KA2, RPS7, RPS8, RPUSD2, RSRC1, RTEL1, RUNX1, RUNX1T1, RUVBL1, RYR3, S100A12, S100A3, S100P, SACK1G, SACM1L, SAFB2, SALL4, SAMD4B, SAMHD1, SAT1, SATB2, SAV1, SAYSD1, SCAMP1, SCD, SCHIP1, SCN10A, SCNN1B, SCO1, SCOC, SCRN2, SCUBE2, SDC4, SEC23IP, SEC24D, SEC62, SEH1L, SELENOP, SEMA3A, SERINC1, SERPINB5, SESN2, SET, SETMAR, SFN, SFRP2, SH2B1, SH3D19, SH3GLB1, SIGMAR1, SIK3, SINHCAF, SIPA1L3, SIRAL1, SKP1, SLA, SLC11A2, SLC17A7, SLC1A3, SLC20A2, SLC24A1, SLC25A10, SLC25A3, SLC25A30, SLC25A5, SLC26A3, SLC26A6, SLC2A14, SLC2A3, SLC30A7, SLC35D1, SLC35G4, SLC37A1, SLC39A14, SLC39A2, SLC39A6, SLC4A4, SLC60A2, SLC6A11, SLC6A6, SLC75A1, SLCO4A1, SLK, SLPI, SMAD1, SMAD6, SMARCA2, SMARCC1, SMARCD1, SMARCD2, SMARCD3, SMARCE1, SMC1A, SMC4, SMC5, SMTN, SMURF1, SMURF2, SNAPC2, SNAPC3, SND1, SNRPB2, SNRPN, SNTB2, SNURF, SOAT1, SOD2, SORBS2, SORD, SOX4, SP100, SP110, SPC25, SPDYA, SPDYE2, SPEN, SPNS1, SPOCK1, SPOP, SPRY4, SRC, SRGAP1, SRGN, SRP19, SRP72, SRSF10, SRSF9, SSBP1, SSR2, SSR3, SSX2IP, ST7L, STAT1, STC1, STMN3, STON1, STOX2, SUCO, SULT1C2, SULT1E1, SULT2B1, SUPT4H1, SVIL, SYT17, TACC2, TACC3, TAF12, TAF15, TAGLN2, TAL1, TAOK2, TAPBP, TARS1, TAX1BP1, TBC1D9, TBCB, TBK1, TBL1XR1, TCEAL4, TCF12, TCF3, TCF7L2, TCHP, TCN1, TCOF1, TEAD3, TEX10, TEX11, TFAM, TFG, TFRC, TGFB3, THBS1, THNSL2, THOC5, THPO, THRA, THRAP3, TIA1, TICAM2, TICRR, TIE1, TIMM22, TIMM23, TIMP1, TIMP3, TJP2, TLCD2, TLE5, TLK1, TM4SF5, TMBIM1, TMBIM4, TMCC1, TMED7, TMED7-TICAM2, TMEM14A, TMEM14C, TMEM184A, TMEM236, TMEM258, TMEM53, TMEM87A, TMEM97, TMPRSS4, TMSB4X, TMX1, TNFAIP8, TNFRSF10A, TNFRSF11A, TNFRSF11B, TNFRSF17, TNFRSF1A, TNFRSF21, TNFRSF6B, TNIK, TNNC1, TNPO3, TNS1, TNXB, TOM1L2, TOMM70, TP53BP2, TPM1, TPPP, TRABD2A, TRAPPC11, TRAPPC6A, TRIB2, TRIB3, TRIM15, TRIM2, TRIM25, TRIM26, TRIM29, TRIM31, TRIM33, TRIM5, TRIO, TRIP13, TRIR, TRPS1, TRPV4, TSKU, TSPAN1, TSR2, TTC13, TTC39A, TTC39B, TTK, TTYH3, TUBA1B, TUBB, TXNIP, TXNRD1, TYMS, TYRO3, UACA, UBE2D3, UBE2E3, UBE2G2, UBE2H, UBE2L3, UBE2T, UBE4A, UBQLN4, UBTD1, UBXN4, UCHL3, UHRF1, UNC45A, UPP1, UQCR11, UQCRC1, UQCRC2, URI1, USP12, USP32, VASP, VAT1, VAV1, VCL, VCP, VILL, VIM, VKORC1, VPS16, VPS26B, VPS53, WASF2, WASL, WBP11, WDR45, WHRN, WIPF1, WSB1, WSCD1, WWC2, XPC, XRCC5, YIPF2, YJEFN3, YLPM1, YPEL5, YWHAB, ZBED4, ZBTB16, ZBTB20, ZC3HAV1, ZC3HC1, ZDHHC1, ZFAND1, ZFAND3, ZFAND5, ZFC3H1, ZFHX3, ZFY, ZHX2, ZMPSTE24, ZMYND8, ZNF148, ZNF175, ZNF230, ZNF410, ZNF418, ZNF532, ZNF587, ZNF592, ZNF607, ZNF609, ZNF655, ZNF683, ZNF69, ZNF697, ZNF75A, ZNF770, ZNF814, ZNF875, ZNRF3, ZSCAN32, ZSWIM8, ZXDC
